Paper: PMC9166869 (part 1 of 2)
Gene lists read by software from the paper's tables and supplementary files (Rummagene). Names were converted to human gene symbols, whatever the organism studied; row order is not kept.

Column: 18_2022_4355_MOESM3_ESM.xlsx-NSC59984_CCM3pos_mono-culture-Significantly_deregulated_genes_in_NSC59984-treated_CCM3_positive_CI-huVECs_in_mono-culture
Caption: Supplementary file3 (XLSX 764 KB)
Genes (1122): RPA3 SHMT1 LACC1 TMEM82 STIL BCL2L12 ACBD7 ZNF665 CCNE2 TK1 CERS4 HPX C19orf33 GDF7 NAA80 MYOZ2 HSPA1L NCAPH DPP4 TNNT1 C4orf46 NFATC2 OAS2 SPEG ADAM11 PBK PANX2 PLTP DDIAS INKA2 SKA3 CYP26B1 SERTAD4 RAD51 DEPDC1 PSORS1C1 TLR3 HASPIN UCHL1 GGT1 ZNF519 HOMER2 IFI44 KIF4A RAG1 LY96 TMOD1 OAZ3 ATF3 MYLK TOP2A FOXRED1 KIAA1614 PRTFDC1 ZNF578 FAM50B RNLS ZNF525 ZNF714 ESPL1 TIPE2 CPXM1 ABCA9 PPARGC1B NCKAP5 PLAT ZCWPW1 PRC1 ARHGAP19 TNFSF18 E2F7 CCIN PCLAF HVCN1 HMOX1 RCBTB2 PLEKHB1 PLVAP GIPC2 GRIK5 LGALS3BP GAS2L3 PHEX SAMD1 ARHGAP6 KIF23 TMEM200A ZNF677 FAM221A SOCS2 VIP QRICH2 RSPO3 FOXS1 MTHFD1 POLE3 KITLG SGO1 ZSCAN31 MCM6 HSD11B1 BARD1 ZNF695 CCDC3 CDC20 RACGAP1 RHBDL1 C11orf96 NTSR1 PTTG1 CCNB3 KATNAL2 THEM6 ANLN BCL2 ACAT2 TMCO4 ATP6V0A4 YJEFN3 NTM OVGP1 IGFBP5 LMNB2 CENPF GSTO2 TRIM2 EPHX1 SSPN NID2 IMPA2 ARHGAP33 C2orf66 SREBF1 H1-2 MATK PHF19 DERL3 PCDH12 CD40 CYP27A1 KIF11 SULT1B1 TNFSF9 PCDH9 GREB1 MEI4 DSCC1 C5orf34 CDH12 PTPRCAP FAM131C TNFSF4 BBS12 GARIN1A ADAMTSL4 RFC3 LIFR BRI3BP TRIM46 SCUBE2 ANGPTL4 SLC13A3 SLC16A4 IRF6 UBE2C LMNB1 APLP1 CST2 LPAR2 H2BC11 SERPINB2 TOM1L1 GCNA SCD BLM NUSAP1 PLK1 F3 APBA1 PRPS2 KNSTRN CENPM ICAM1 ISL1 MTFR2 PCNA PIGA SPC24 CD82 DLGAP5 APCDD1L NKAPL ASPM APOD MMP24 DCLRE1B RPA4 PER2 ADCY1 B3GNT8 USP1 MYLK2 ABCB1 ZNF382 TMEM25 NUP35 MAP1A CPA3 KIF24 ABCA13 AOC2 MDM2 TSPYL5 TUBA1C TGFB2 MND1 PRR11 HHAT H3C4 HOXA3 NHLRC4 CCDC102B ORC6 TCF19 HMGB2 PDGFD BCL6 NME5 POPDC3 KRCC1 PATJ SLC40A1 LIF MMP1 HJURP FBL RELN ALDH1A1 RBKS CXCR4 MAP2 CCNF HHIPL1 CDC25B ARMC12 ABTB2 DNMT1 KNDC1 ABHD4 PEG10 H1-10 B3GNT9 MAMDC2 TSGA10 HAUS7 CDCA8 SHISA3 AZIN2 FGF5 CDNF SLCO4A1 LRR1 PLEK2 QPCT GSTM2 AKAP1 DDX39A ZFHX2 GCNT2 HELLS DNASE1L2 COL1A1 TMEM158 UBE2L6 ITGB3BP KIF26A TMEM71 PROX2 POLQ VAT1L AOX1 KIF18B TCOF1 MARS2 C2CD4D RAD18 CASP1 THOC6 SGCE ATAD5 CHEK2 POLE2 NYAP1 PSRC1 KIF20B VCAM1 ETNK2 SLC19A1 ABCA10 HS3ST1 INSIG1 AUNIP MCM7 SERP2 POLA1 HPDL TMEM143 CDCA4 DNAJB9 GGT5 ZNF726 ADAM8 BUB1 SATB1 CENPO C8orf48 GINS3 RENBP GLDC CKS2 KNL1 CPM CPAP ANKLE1 NGEF H2BC21 RGS5 FMOD MYOZ3 KYNU C21orf58 CAP2 CXCL16 TXK ZNF528 BTG2 SMAD7 CFAP44 PRR29 FIGNL1 PITPNM3 PDE3B ANP32E SYNC MEIOB ZKSCAN7 ECT2 BRIP1 DNAI4 DDR1 FTL FAS RCC1 G6PD SLC8A1 RASD1 GAL MLF1 ZFP3 MACROD1 GTF2IRD2 HLA-DPB1 TMEM171 HMGB1 NCOA2 MYBL1 PTPRM DACT3 TMEM74B TMEM52 PIP5KL1 CXCL1 MTBP FTH1 RIT1 SLC12A8 PKMYT1 ZNF540 TMC4 PPP1R14A PAPPA BIRC5 DNMT3B BORA IFNE VWA7 THEM5 RTN4RL1 SERPINE2 MATN2 BUB1B GLYCTK CEP55 PKP2 NUTM2A MASTL VSTM2L ERCC6L TEDC1 RASSF9 TROAP FASN PROX1 GATA6 SLC25A19 EFNB3 NEK2 GTSE1 AQP3 KNTC1 ISG20 CYTL1 TMC7 HMGCS1 CHAF1B HEY2 SLC46A3 ZGRF1 ARHGAP11A C1orf54 ERFE POLA2 MARK1 SMC1A ANO4 CHRNA6 CCDC150 RASGRP3 GSTT2 APOE IRAG1 SLC25A10 KHK AJM1 MMS22L WDR4 DNAJC9 H2AZ1 SLC37A4 RMI2 NABP1 POLR1G ALDH3A1 TTK ZNF610 RAET1G CD274 TP53INP1 MAD2L1 LRRC4B CHST6 NMNAT1 MYOM1 CCDC80 CEP72 FANCG AMPD3 H2AX SEMA3G LYPD1 CCDC138 F2RL2 NRXN3 GPC1 DRP2 GPSM2 ADRB2 NCAPD3 PYCR1 MELK TCEA3 THAP2 FANCB ZNF366 ZNF365 DDN AUTS2 ZC3H6 DNAH8 SYTL3 SMC4 SASS6 RAB27B DNA2 AKR1C1 DNM1 HES6 GALNT14 PPFIBP2 HERC5 KIF20A CENPA APLN FAM174B TRABD2A CENPI GPAT3 RRM1 FANCD2 SPRY3 SUV39H2 GSTT2B GPER1 CHRNA1 MFAP2 CLIP4 E2F1 IL1R1 GDF15 UNC79 ZNF367 SEL1L3 PASK SLC48A1 ABCC2 ADA2 TMT1A CENPP SLC2A11 TBXAS1 ADGRG4 DTL MNS1 KIAA0825 SH3BGR RTL5 SLC2A12 NIF3L1 EDN1 CFAP54 CHTF18 PDK4 FAM81A ADAMTS12 DUSP9 PPP1R16B MXD3 ABCC3 LASP1NB KANK3 LCA5 MYEOV ASF1B MR1 MYOM2 NEK10 ITGA11 BRCA1 DEPDC1B ADRA1D CA8 GCLM PLEKHA6 RGS17 H1-0 GTF2IRD2B SMC2 PCSK1N LFNG LRRC71 TM4SF18 DYSF VPS37D GINS4 ADM2 MYBL2 DBF4 CSF3 SYNE2 PRRX2 ZYG11A AKR1C2 TICRR SAMD9 NOXA1 CCDC61 CCNB1 POLD1 DENND6B LIG1 ATP6V0A1 PIMREG MCM10 CDC45 ORC1 BDH1 SUV39H1 GINS2 UBE2S CLCF1 LYNX1 MERTK CLN6 IFIT1 H2BC4 CEACAM1 ZNF582 FCHO1 ZC2HC1C PRR22 ADAM32 PTGIR ABHD14B CAMK1D COX7A1 CREBRF ANKRD6 SIRT4 CXCL12 RFC4 SECTM1 SLC30A4 RUMY4 NAPSA MKI67 SESN3 MAP3K8 CIT NR2C2AP SARDH HK2 LOX MT1G DAZAP1 PWP2 EPB41L1 TIMELESS CDHR1 GSAP BCL2L2-PABPN1 SMIM43 KIF15 OLFML3 CENPL WBP2NL ZNF425 GNRH1 SLC9B1 MCM3 PPP1R3F DUT IMPG2 NR0B1 BEST3 ISG15 RAB6B FANCE HSD17B8 BIRC3 CDC25C THSD1 COL11A2 EDNRB ZNF772 KIF2C OSGIN1 ABCB11 TRAIP TMPO SLC7A8 TBXA2R SEMA3B SGO2 MCM2 SUGCT HAUS8 PSMC3IP MAP7D2 CENPE DHRS2 MAMDC4 E2F2 SFXN2 RAPGEF4 WRAP53 TMEM97 HOXA13 NTN1 ZNF583 SLC4A3 AMTN VWA5A CLDND2 PIF1 PPP2R2C ADM5 DENND2D COQ2 SDSL PTCHD4 GPX3 EXO1 FAAP24 SSBP4 SLC7A5 RNF212 TRIM16 HTRA3 TUBB4B OAS3 RFC5 FAM241B GPRASP2 ARHGAP25 ZNF419 CDC50B ACSL5 DYNC2I2 TERT TDP1 F11R CDC7 TUBA1B H2BC5 GPR150 SPINT1 KIFC1 RGS9 STBD1 MYCBPAP ADPRH HDAC9 TOR3A ZNF814 RAD54B SFRP1 C1QTNF6 ENKUR CPT1C GALNT18 CENPK INCENP NCAPD2 CHST1 NEDD4L ZNF626 PHF7 CCNA2 ESX1 FJX1 BMF DHODH POLD3 MID1IP1 ID1 CDKN1C PIR ABAT SCAMP5 CIP2A KIF14 DNAJB4 MAP6 RBL1 SLC27A5 PTGR1 WDR76 EPS8L2 EFR3B CDKN2C SAMD9L TMEM45A RNF150 RGCC AKR1B10 ZNF506 CD79B H2BC15 CCDC190 ECM1 WNT10B IFIT2 TRIM65 RRM2 COL16A1 VTN ASPNAT OIP5 LRRC61 H2AC20 REPS2 KCNAB3 ZNF750 CREB3L1 KPNA2 TRAF1 SLC49A3 VASN DTYMK AKAP3 DARS2 PARP15 MAP2K6 NDC80 ATAD2 HAP1 UBE2T H4C8 GINS1 SLC29A2 TFEC CORO2B CDC6 TMEM117 VRK1 MEOX2 TACC3 TTLL7 CPQ CA11 FBXO27 PCSK1 TTC39A SAPCD2 ZNF547 C12orf75 PRUNE2 AKR1C3 ZNF548 TYMS CES1 KCNG3 GPRASP1 PCDHB2 GMNN CNTF H2AC6 MMP25 NEIL3 CLSPN CENPW IFIT3 MTFP1 OASL TAF7L INA KIF22 LPXN PTGS1 BEX1 DHFR CD83 CENPH ZSWIM6 IQGAP3 FILIP1 GCA FMN2 GSTM4 GEN1 SULT1A1 ZNF630 PLAC1 GBP3 SELL DNAJC6 CXCL8 ADPRHL1 CLU RFC2 TBX19 NFKBIZ ZWINT NUAK1 RAD51AP1 NCAPG PDXP CDCA3 PLK4 TUBA4A FOXM1 SLC38A5 AMPH TMEM74 TOB1 ITPKA MYO5C GIMAP5 HSD17B14 BCKDHA IFI44L PHGDH GEM IL31RA IL12A LYPD6 NPM3 REEP2 CACNG7 IPO4 ZNF606 TEDC2 MCM8 B3GNT7 KRT80 PCOLCE2 CDCA5 SACK1H XRCC3 TRIP13 KCNJ2 OGDHL INPP4B SELPLG GPR63 CHAF1A PTPN7 CCDC170 EXOSC8 LRCH2 WDHD1 ARHGEF33 AURKA TFAP4 DRC12 C2CD4A XRCC2 HERC6 GLIS1 CEP19 GNA14 RHEBL1 HENMT1 IL33 DEPP1 BRCA2 TIPIN ZFP28 LYG1 CCDC122 CDKN3 MMP10 TIPARP TLR1 TSPEAR MZT1 P2RX7 ARHGEF37 VSIR LSMEM1 CFAP70 ZNF587B NCAPG2 IL17RE WDR62 IFITM10 RECQL4 HROB KCNN4 NBEA NUDT15 CDC25A ZNF793 RAD54L AURKB DBF4B PARPBP CACNG8 ZWILCH KLF15 LBH TPX2 ADAM19 FEN1 CAV1 NQO1 NAV3 SACK1D MIS18A GALNT15 EMILIN3 FIRRM SHISAL1 CEND1 CDKN1A CXCL6 FST SYT5 MRAP2 PRSS12 G0S2 CTDSP1 WNK3 GUSB EPHX4 SHCBP1 PODNL1 PAQR4 PRIM1 CDK1 GPR155 CENPU SPAG5 ZIK1 AADAC SGIP1 FUCA1 ARHGEF39 HIRIP3 VIT HMGB3 FBXO5 KLLN CST1 SPIN4 SLC12A5 EME1 CCDC183 MFSD2A VGF ALPK1 RIBC2 NASP IFI27L2 BST2 NUF2 E2F8 NIBAN1 NDN CDCA7 DSN1 PLAAT4 SLC2A9 SPC25 PFAS CDCA2 CKS1B SKA1 HACD4 NSD2 CDT1 LONP1 KIF18A TMOD2 ITPRIPL1 CKAP2L PI16 LST1 NDC1 MARVELD2 RUMY2 POLE TAGLN NEURL1B RNASEH2A ZSCAN18 MOCOS ADAM12 SHPK RHOD SMARCD3 ZNF568 GAL3ST4 CCNB2 GSTM3 LRRC45 SLC43A1 EEF1A2 GCKR SLC7A11 TMEM38A IFI6 SLC5A6 TNFRSF8 PLD6 ZNF471 SAMD14 FANCA SYTL2 SLC9A7 MLIP CEP128 NDOR1 PRKAA2 SPINT2 ANGPT2 TOE1 FMN1 POC1A MCM5 CEL HMMR C2CD4B TMEM116 HKDC1 HTR1D APOBEC3B LURAP1L PSAT1 ZNF347 FBXO43 FANCI SLC43A3 SQSTM1 BEND6 RBM24 ENOSF1 NSG1 ESCO2 ZNF418 FAM111B ADM MCM4 HLA-DMA ACTA2 SHMT2 PIGZ CCDC18 DIAPH3 CST4 HSPB6 CENPX PPP1R3C DHRS9 NIPAL2 H2BC12 KCNJ15 EID3 TDRD9 CCL2 APOL1 TONSL

Column: 18_2022_4355_MOESM3_ESM.xlsx-NSC59984_CCM3pos_mono-culture-Unnamed_10
Caption: Supplementary file3 (XLSX 764 KB)
Genes (1121): FOXS1 LPAR2 PROX2 SIRT4 SHMT2 MIS18A ARHGAP33 CST4 HHAT ABTB2 SMC4 IQGAP3 SASS6 CDKN2C MFAP2 SAPCD2 TM4SF18 VSIR SLC2A12 CLDND2 RBL1 CA8 PKMYT1 VWA5A SLC7A5 SLC19A1 RAD51AP1 ERFE ZGRF1 CKS1B ARHGEF33 TMEM74 ANLN MOCOS CCNB2 ADAMTSL4 BEST3 FAM174B GCNT2 H2BC5 ADCY1 NSG1 TMCO4 NEURL1B EEF1A2 SEL1L3 MAP2K6 VASN ZFP28 SCAMP5 CCDC170 EME1 GSAP FOXM1 RFC5 MID1IP1 TSPYL5 TBX19 VTN DDIAS C5orf34 RAB27B TFEC IFIT1 CAMK1D PRUNE2 CXCL6 SERP2 NAV3 WRAP53 RAET1G PTGR1 FTH1 IMPA2 C1QTNF6 ACTA2 TTLL7 TIPE2 CCDC3 PLEKHA6 SERTAD4 POLE3 TCEA3 HAUS7 PIMREG FIRRM KIAA0825 GINS4 RRM1 GEM CDCA3 TAGLN BBS12 MXD3 ZNF793 SYNC TOR3A ZNF677 TUBA1B ADAMTS12 PLVAP PLAC1 DIAPH3 PODNL1 RAD51 SESN3 FAM50B GPX3 CAV1 NRXN3 C19orf33 GDF7 TROAP COL11A2 FBL CCDC18 SMC1A CCDC190 TYMS C2CD4A CENPE MTHFD1 SLCO4A1 E2F2 MCM6 BMF GSTO2 ADM CEL OAS3 SPINT2 ZNF606 ADM2 HTR1D HOXA13 INPP4B NUTM2A MYCBPAP SLC29A2 MCM5 EPHX4 ZYG11A ZNF587B MYLK2 FEN1 GINS1 CDH12 AZIN2 FAS CDC25A DHRS2 FANCE DNAJB4 LBH TSGA10 CD79B NCAPD2 MAMDC4 CCL2 MASTL CACNG8 FAM81A LRRC4B INCENP CLU HS3ST1 APOBEC3B SHISA3 OGDHL TDP1 BIRC5 DEPDC1B HAP1 PSORS1C1 MCM3 SPC25 DNAJB9 ZNF578 NEIL3 PITPNM3 RPA4 RECQL4 ARHGAP11B PBK BLM RENBP SPINT1 ZNF347 DNMT3B PSMC3IP CHAF1B USP1 H2AZ1 MCM2 GCA IFITM10 FUCA1 DERL3 ARHGAP25 CCDC102B PPP1R14A KIF18A COL16A1 SLC48A1 PFAS GBP3 B3GNT7 SULT1B1 F2RL2 KNTC1 CDC20 TMEM74B ZNF525 MAP6 PRIM1 RPA3 ZNF540 GTF2IRD2B ABCA10 MTBP STBD1 MMP1 RHOD RAPGEF4 APOL1 GPR155 RFC2 CYP27A1 TBXA2R PAPPA B3GNT8 CCDC61 C1orf54 GAS2L3 DDN CENPF NCAPD3 CLIP4 HOXA3 FILIP1 DBF4 GPRASP2 RNF212 NEK10 RAD54L CCDC138 PHF7 NSD2 MAP1A CDC25C ZNF367 RRM2 H2BC11 CKS2 LASP1NB TRIM46 KCNJ2 BRIP1 APOE POLR1G CDT1 PWP2 PRR11 ASF1B RACGAP1 DCLRE1B GIMAP5 POLQ SLC7A8 AURKB MAD2L1 H2BC12 EID3 GIPC2 TUBB4B SLC46A3 CERS4 CENPP ZFP3 NIF3L1 NCKAP5 ALPK1 SEMA3B SPAG5 CD83 DTYMK CIP2A CHST6 AKR1C3 C12orf75 HLA-DPB1 DUSP9 NDC80 KIF4A DENND6B SYT5 TMEM117 KNSTRN RMI2 CPM MATN2 LMNB2 H2AC6 ARMC12 ANGPTL4 HMOX1 C21orf58 IL17RE ZKSCAN7 MCM4 FJX1 DEPP1 GNA14 TMEM82 CENPK GEN1 CDHR1 WNT10B DNAH8 CCNF PCDH12 TFAP4 ARHGAP6 CEP55 FANCI ATP6V0A4 FAM221A AUTS2 SHCBP1 KIF23 CENPX DDR1 SULT1A1 ESCO2 HMGB2 IGFBP5 NIPAL2 NUP35 NFATC2 QRICH2 RAD54B GSTM4 KHK TAF7L OIP5 MLIP SLC16A4 FMN1 MYOM2 FANCD2 ENKUR PCDHB2 HELLS ZNF366 G0S2 BEND6 ERCC6L GINS3 SMC2 RASGRP3 CFAP54 ITGB3BP ISG20 MNS1 APBA1 TRIM65 EXOSC8 CKAP2L DPP4 H2BC15 PRR22 CES1 PRR29 RFC4 RBM24 DENND2D IMPG2 AOC2 PPARGC1B DNAJC6 UBE2L6 SERPINE2 TMEM71 E2F8 IL31RA CXCR4 ZNF547 EPB41L1 BTG2 KCNN4 RSPO3 GPAT3 ZNF772 ABHD4 NDC1 DYNC2I2 ZNF418 ARHGAP11A PPP1R3C TP53INP1 AKAP1 CPQ HPX RGS5 STIL CIT RBKS NCAPH DSN1 CHAF1A CENPH HLA-DMA PYCR1 HSD17B14 DNAI4 ZNF695 FBXO43 IFI27L2 HHIPL1 GATA6 VAT1L CCNA2 GRIK5 KATNAL2 TOM1L1 RNLS SGCE GPRASP1 PRC1 MT1G C2CD4B ZCWPW1 ADPRH CORO2B POLD1 TIPIN TSPEAR ANKLE1 ZSWIM6 PASK TCOF1 NUF2 BARD1 KIF22 APCDD1L TNNT1 NIBAN1 KIF24 TEDC1 AJM1 MLF1 H2BC21 TMEM200A CAP2 RNASEH2A TMPO PTGIR PRSS12 TDRD9 CPAP NFKBIZ FAM111B LURAP1L PRTFDC1 ABHD14B POLD3 ADPRHL1 SACK1H H2AX HK2 KANK3 FAM131C HASPIN INA DHFR SSPN AKR1C2 ZWINT MERTK E2F1 SLC27A5 SARDH SFXN2 KIF15 NEK2 CREB3L1 ADRA1D BUB1 PLAT UBE2S GCLM CEND1 ORC1 SH3BGR NDOR1 ESPL1 HEY2 AKR1B10 DHODH TMC7 ADAM11 SLC37A4 AOX1 TNFSF18 NUSAP1 PATJ AURKA ZNF419 PCOLCE2 GAL ATP6V0A1 TMEM25 CENPO CCDC80 PTPN7 C8orf48 GLDC PSRC1 FAAP24 TICRR TEDC2 HJURP TOE1 LGALS3BP TLR1 BORA ZNF714 EDNRB OLFML3 TRIM2 ABAT SHISAL1 KCNG3 FBXO5 CDC6 CEP128 NQO1 SGIP1 MARVELD2 ABCA9 RIT1 HSD11B1 ARHGEF39 PEG10 PROX1 RAD18 IFI44 HSPA1L TGFB2 MTFP1 TOP2A DRC12 SLC38A5 SLC49A3 GREB1 RASD1 RIBC2 ZNF528 FOXRED1 NUAK1 ITGA11 BEX1 GSTT2 PDXP DACT3 TMEM52 KIF11 DHRS9 CCNE2 UBE2T CYP26B1 PHEX KCNJ15 ALDH3A1 ZNF726 ECM1 MATK MYO5C ZNF568 ITPKA GLIS1 ASPNAT PLEKHB1 CSF3 MYBL2 ECT2 CREBRF MAP3K8 FANCG MARK1 TMEM171 EXO1 FTL ABCC3 NUDT15 H3C4 ZNF630 SCUBE2 AQP3 TTK ZNF610 CXCL12 KIAA1614 SKA1 ADA2 ZFHX2 NCAPG2 ABCA13 TONSL LRRC45 KIF2C ZNF519 FMN2 WDR62 LIG1 FGF5 SLC30A4 RUMY2 ZNF548 APLN ICAM1 TMEM45A SYTL3 CLSPN GLYCTK SPRY3 KRT80 IFIT3 MTFR2 SLC4A3 CXCL16 EPS8L2 GPR150 IFI44L KIF20B PTGS1 MEIOB CEACAM1 SACK1D CHTF18 REPS2 LIFR KNDC1 WBP2NL ZWILCH CPXM1 NAPSA NHLRC4 GUSB VWA7 FST SUV39H2 RUMY4 PSAT1 THOC6 SLC8A1 IFNE SAMD14 SLC25A19 MCM8 MAP7D2 ATAD2 CENPW MEI4 HAUS8 INKA2 CHEK2 HERC5 C4orf46 BCL6 PPP1R3F CLN6 CXCL8 FMOD AMPD3 ALDH1A1 CACNG7 PTPRCAP UBE2C AUNIP ADRB2 SMARCD3 DUT SDSL COL1A1 LFNG ATAD5 SFRP1 TRIP13 CDC7 RASSF9 CENPU ENOSF1 LCA5 FIGNL1 PCLAF TXK MR1 CHST1 BIRC3 NME5 C2orf66 HIRIP3 TACC3 LONP1 TMOD1 REEP2 PHGDH TNFSF9 TK1 HSPB6 UCHL1 MKI67 DEPDC1 TMEM143 RNF150 LSMEM1 PCSK1N SCD FASN RAB6B TNFSF4 P2RX7 TUBA1C HROB HPDL H1-10 MAP2 GDF15 VPS37D CEP72 TCF19 PTPRM PLTP CDCA5 ZNF471 DNASE1L2 ABCB1 PTTG1 PCNA ACSL5 EMILIN3 WDR4 LIF FANCA SUV39H1 PRRX2 ZNF382 TMT1A ACBD7 CDC50B SLC12A5 SMIM43 MYOZ3 KIFC1 DBF4B CDCA8 CENPL OASL MMS22L KIF20A PI16 TNFRSF8 SHMT1 FCHO1 TMC4 RFC3 SHPK SAMD9 SUGCT DAZAP1 AKAP3 GCNA RAG1 POC1A CHRNA6 SLC5A6 CXCL1 CDKN3 NCAPG PLAAT4 MYLK CENPI NASP GPER1 HDAC9 PLEK2 PIGZ NTM SQSTM1 KYNU HMGCS1 KNL1 VIT CENPA HMMR TPX2 PLK1 NTN1 TTC39A SLC2A9 CCIN OAS2 MAMDC2 MELK IL1R1 NR0B1 VGF MACROD1 RTN4RL1 NMNAT1 SECTM1 MCM10 TRABD2A VRK1 BCL2L2-PABPN1 CPA3 HERC6 SLC25A10 ARHGAP19 FBXO27 CCDC150 MDM2 POLA1 WDR76 GNRH1 BCL2L12 GPSM2 GALNT14 TUBA4A PPFIBP2 EDN1 POPDC3 PCSK1 ZNF626 LACC1 G6PD MZT1 HOMER2 SYTL2 TRAF1 RCBTB2 THAP2 KLF15 NABP1 EFNB3 SLC13A3 SREBF1 SLC7A11 SOCS2 PDK4 ESX1 SELPLG KIF18B RELN AKR1C1 CFAP70 BST2 SPEG PTCHD4 PARPBP VCAM1 EFR3B AMTN MCM7 ZC3H6 CFAP44 ADGRG4 GGT1 PIR UNC79 TLR3 CDCA7 PDE3B HKDC1 ZNF583 SLC2A11 COX7A1 IPO4 KCNAB3 GAL3ST4 SLC43A1 ADAM19 F11R DRP2 ZNF814 E2F7 H1-0 LRRC61 ORC6 AMPH KLLN PHF19 RGCC CDKN1A SLC40A1 OSGIN1 LYPD1 ZIK1 ADAM12 DNM1 CCNB1 THEM6 NBEA BRCA2 SERPINB2 TOB1 TMEM158 GMNN ZSCAN31 ANP32E MMP24 MEOX2 CCDC122 AADAC PANX2 WNK3 ADAM8 SLC43A3 BCL2 POLE2 FAM241B TERT ARHGEF37 CDK1 TMEM97 CEP19 NCOA2 TRAIP ZSCAN18 DTL ZNF425 TRIM16 IRAG1 PIGA VSTM2L ANGPT2 NGEF CDKN1C CDNF GPR63 GPC1 LOX IL33 CLCF1 IFIT2 F3 DNA2 IRF6 GALNT18 SSBP4 NPM3 LYPD6 ZC2HC1C C11orf96 KIF14 BRCA1 ZNF750 NEDD4L FANCB TMEM38A MMP25 NOXA1 GINS2 NDN TIMELESS THEM5 ISL1 ABCC2 THSD1 C2CD4D RGS17 SKA3 GSTM2 SAMD1 XRCC2 RGS9 LRR1 SAMD9L HMGB1 SELL CD40 DLGAP5 HES6 PKP2 CDCA2 SLC12A8 BRI3BP SATB1 TMOD2 HACD4 LYG1 CASP1 KPNA2 QPCT CCNB3 GALNT15 MMP10 DARS2 CST2 NTSR1 SYNE2 GTSE1 SMAD7 POLE ATF3 MARS2 PAQR4 CHRNA1 TIPARP GSTM3 IFI6 ZNF506 DDX39A GARIN1A ETNK2 LY96 APOD SLC9B1 DNMT1 MRAP2 MND1 PPP1R16B MYEOV KITLG CENPM OAZ3 BUB1B LYNX1 CYTL1 ADM5 CTDSP1 DYSF BDH1 YJEFN3 MYOZ2 PIF1 ACAT2 NR2C2AP TBXAS1 MYBL1 GGT5 POLA2 CHN2 CCDC183 HVCN1 CDCA4 B3GNT9 LMNB1 CNTF SLC9A7 SGO2 TMEM116 EPHX1 HMGB3 PLD6 PRPS2 HTRA3 ZNF365 CDC25B VIP OVGP1 DNAJC9 ZNF582 ISG15 ZNF665 INSIG1 SGO1 ADAM32 RHEBL1 ANKRD6 PLK4 PIP5KL1 PDGFD SPIN4 XRCC3 CA11 PRKAA2 APLP1 LST1 PCDH9 KRCC1 RCC1 CDC45 PARP15 GSTT2B NYAP1 LPXN KIF26A HSD17B8 GCKR BCKDHA PER2 CST1 PPP2R2C H4C8 NKAPL ITPRIPL1 LRCH2 H1-2 IL12A NID2 H2AC20 CD274 GTF2IRD2 RTL5 CPT1C RHBDL1 MYOM1 DSCC1 ANO4 SPC24 MFSD2A ABCB11 SEMA3G COQ2 CD82 LRRC71 WDHD1 HENMT1 ASPM

Column: 18_2022_4355_MOESM3_ESM.xlsx-NSC59984_CCM3neg_mono-culture-Significantly_deregulated_genes_in_NSC59984-treated_CCM3_negative_CI-huVECs_in_mono-culture
Caption: Supplementary file3 (XLSX 764 KB)
Genes (961): APLN FIGNL1 MCAM ASPNAT MMAB CARD11 H2AZ1 OR1L8 CENPL MCM5 PRSS3 ERCC6L SH2D5 ECM1 FAM3D SLC4A8 HOXD3 PTMA WDR4 CENPK LIN9 TRIM46 MNS1 SERTAD4 KIF14 DHODH CENPE G6PD CCBE1 DCBLD2 SLC48A1 HTATIP2 ZCWPW1 FBXO5 MXRA8 MELK PHGDH PSAT1 CLSPN SCD VWF NR2C2AP APLP1 MEIOB ASB16 MAPRE3 ARHGEF10L PTPRS CREB5 MCM3 B3GNT8 RENBP EZH2 ATAD5 HELLS SFRP1 SLC27A5 SPC24 ISG15 MIS18BP1 PBK OAS3 GGT7 MASTL HMGB1 CAMKK1 CHAF1A ADAM32 CCNB2 PHF19 ASNS SMC1A PCLAF CCDC70 OSGIN1 CKS1B AK5 DSCC1 LRRCC1 PGD FANCE STIL COL17A1 NDC80 ATAD2 H1-2 ALDH3A2 BUB1 MYPN HMGN2 FTH1 HES7 PCDH12 CCDC14 SPACDR ZNF469 MZT1 FOSB PTGR1 NDC1 RACGAP1 CORIN DCAF4 DPP4 NARS2 CENPV FOXM1 PARD6B HPDL SLC5A6 HSPB8 ELAPOR1 SOCS2 IFITM10 CDKN3 ASF1B KNL1 CELSR3 ADHFE1 SLC16A4 NEIL3 PTGIR AKR1C1 ST3GAL5 RPA3 CDC7 SLC35G2 MYBL2 IRF6 SHMT1 ZNF519 H3C4 GPER1 DUSP10 KIF18A IGF2 CMSS1 TNNT1 HMMR CEP72 CHST1 TNFSF9 PLAG1 HLA-B QPCT HSPA1A FASN DDIT4L JAK1 RUMY4 SLC7A2 ABHD5 FBL HLA-DPB1 CHTF18 MAP3K8 PARPBP ST8SIA4 TFEC TNFSF15 LMNB1 ESX1 CREB3L1 ROBO3 TOE1 CACNA2D4 DHFR GPAT3 HPX MYOM1 F3 CDK1 TRAIP CKAP2L SLC12A8 ABCC3 ACTA2 TBXAS1 SLC7A5 LIN7B SYNE2 TMEM97 SEMA4F APCDD1L ADAM19 OSBP2 PRIM1 SLC17A5 PFAS CD274 BCL2L1 TMEM156 POPDC3 RHOD NECTIN4 AUNIP VCAM1 DBF4 CENPF PER2 MTFR2 PSRC1 ARHGAP24 FBXO27 TBX19 E2F1 PCSK9 FCHSD1 CCDC81 ZNF547 H2BC11 PLAAT4 TFAP4 WNT9A ABCA6 BHLHE41 AKR1B10 BRIP1 AMD1 SLC6A4 SIRT4 RAC2 ADM UBE2T MMP10 GREB1 PRC1 AKAP3 PODNL1 FAM124A CEP19 TTYH1 PANX2 PRR11 RAB3B ANKLE1 PRSS23 ESPL1 MMS22L H2AC6 MCM8 RAB6B ANP32E MAP2 AOC2 PRR22 ELK3 TNFAIP3 MERTK GINS3 CD300C GCNT1 HOMER1 RAD18 AKR1C3 LIPG SMC4 PKMYT1 JAG1 DDIAS SLC3A2 SASS6 CENPP ALDH3A1 BRCA2 VWA5A DTX4 DDX39A MARCHF4 ARHGEF40 CXCL8 EXOSC5 TTK MATK PLK4 PHOSPHO1 SLC2A12 TNK1 ATP6V0A4 THEM6 FOXA1 RHBDF1 POLR1G AJM1 PAICS GPC1 GSTT2 TGFB2 XRCC2 AASS H2BC21 HOXB6 AURKA TUBA1B ZG16B SHCBP1 HROB SYNC MYLK FANCD2 SLC16A7 FEN1 AOX1 GPSM2 HNRNPA1 RRM2 MLPH NNAT SGO2 GINS4 BARD1 ACAT2 SACK1D PLEKHA4 RAD54B CPM TNFSF10 RSPH1 HIRIP3 VRK1 BIRC5 RBKS LYNX1 POC1A FTL CDC20 SLC5A10 FBP1 PGF ZSCAN18 PLAC8 NCF2 FAM161A ATOSB TIMELESS HMOX1 FBXO4 SUGCT HS3ST1 ATF3 PPP1R3C KYNU PLAT APOL4 ZNF26 HTR1D CIB2 PDE1C CHKB KLK6 CFAP54 KNTC1 SNORC FANCG PLAU PTGDS GUF1 WDR62 LRFN1 MPP2 CREM PLD6 BUB1B CDKN2B ADAMTSL4 APOBEC3B PLA1A SIGLEC16 RIT1 WDR76 RIBC2 TRIB2 UBE2S SAXO4 H2BC12 GEM MMP1 HMGB3 HLA-G MEX3A MGP MKI67 TACC3 HTRA3 HELB ISG20 CCNA2 VIP GPX3 GLRX OVGP1 LSMEM1 CFAP70 CHAF1B SLC46A3 SLC25A10 UBE2C TWIST2 MPZ GCKR ZSCAN31 VSIR PLK1 DCLRE1B TIPIN CD163L1 C21orf58 MTBP POLQ GSTO2 NCAPD3 DSN1 ADISSP C1RL ZCCHC18 MYBL1 CEP55 ARMC12 ASS1 DENND6B GDF15 LRRTM2 ARHGAP11A IRS1 CENPI SPATA31E1 ADGRA2 SFXN2 CFI BGN HDAC9 COL11A2 NPM3 OSGEPL1 MRE11 HADH SULT1A2 SPAG5 CENPQ CD82 FAM24B CYP26B1 VWA7 PLB1 FHDC1 SGO1 STC1 IGFBP5 LPXN ALG10 RPL39L MAD2L1 CXCL16 NEK10 MST1R ST6GALNAC1 LAMB3 NEURL1B KIF18B AURKB DBF4B ZGRF1 PSORS1C1 CPAP SPIN4 ZNF594 GCNT2 POLD1 TMEM140 SYT11 AFG1L TRIM16 CDC6 NEK2 E2F2 POLD3 HERC5 ZNF814 SCAMP5 CXCL1 RCOR2 ANLN BCL2 TYMS NID2 DEPDC1 ACKR1 FER1L6 CHRNA5 HMGCS1 IFI6 ZNF587B SLCO4A1 HAUS8 CCDC150 AMPD3 PTTG1 POU2F2 SEL1L3 LRRC37A3 AKAP7 KIF23 E2F8 E2F5 CLN6 SLC7A11 MAP6 NUSAP1 DNAI4 MACROD1 KIF4A TP53I11 IFIT3 EPN3 TPBG PPP1R3F YJEFN3 LBH SH3PXD2A KIF2C ZNF425 NUDT15 BCL6 NR1I3 F2RL2 CDC25C DLGAP5 BDH1 POLE2 MEOX2 DYNC2I2 RRM1 GAS2L3 KIF20B TENT5C NTM ABCA1 HSD11B1 PHEX SPC25 SOX15 GCNA H1-10 ZWINT BRCA1 IFI27L2 SPTBN5 GINS1 CPEB4 REEP2 CNTF LYPD5 ANKRD55 C9 VEGFD NCAPG RAD51AP1 CDKN2C SHISA3 SYT7 WBP2NL SRSF3 TMEM40 KIF19 ZWILCH OIP5 CENPA RAMP2 MBOAT1 PSMC3IP MFSD2A DIAPH3 MAP2K6 MAMDC4 SERPIND1 WFS1 EXO1 CHSY3 GARIN1A EME1 PRR15 ZNF367 FUCA1 RFC4 HSD17B8 TIPE2 GYPC GJC2 MAP1A NCAPD2 TAF4B ORC6 H2BC15 HLA-F KALRN MYOZ2 DTL C1QTNF6 KIF20A SIGLEC11 PYCR1 TXNRD1 STMN1 ZFHX2 NOXA1 LURAP1L RBL1 GABBR2 HMGB2 DNM1 DUT SLC45A1 CCNE2 CENPM HTR1B MYEOV NRG2 PDGFRL LPAR2 RAD51 LIF DHRS13 ITGB3BP SAT1 EPOR MXD3 RGS5 NASP MYO1F BORA DNAJB1 LFNG CDCA7 IFIT1 FCN3 APBA1 RGS7 TOP2A SLC37A4 CCDC171 PLA2G5 PRKCB FUS GLIS3 EIF4EBP3 CDKN1A ARHGEF39 PTPRH OASL TNFSF18 AKR1C2 GEN1 GGT5 ANKRD44 RASD1 FANCI NQO1 SPINT2 GCLM ACY1 PRSS57 NRCAM LRRC71 SDC1 NIBAN3 GSTM3 ITGAM C11orf96 ANGPT2 CEND1 PSCA PIMREG FADS3 ZNF485 G0S2 POLA1 CCDC78 HLA-DPA1 SDR42E1 IFNE CCNF SPDL1 SLC12A5 ZNF695 PCSK1 OPLAH H4C8 OAS2 TMEM45B CEP83 AGAP2 FADS2 GALNT15 ZRANB3 IL33R DEPDC1B HSPA1L ID1 P4HA2 ZNF714 NUF2 CDCA3 FOXRED1 DERL3 PRR29 ANGPTL4 TNIK MARS2 TRIM73 HAGHL INSIG1 INKA2 CDC45 OTUB2 CIP2A LOX SKA1 MMP24 DDN MND1 SERINC2 TXK L1CAM GTF2IRD2 SLC43A1 WDHD1 SYT5 SUV39H2 CENPN ARHGAP25 FNDC4 ZNF610 NYAP1 MCM4 FAM111B TCF19 EPHX4 HPSE TICRR ITGA10 PIK3CD TUBB4B TMEM200B CENPW SLC29A2 NRIP3 RGS17 TMEM240 PTP4A3 KIF22 HNRNPA2B1 TMEM229B ASPM RRAD CES1 RFC3 NAV3 MPP4 CCL2 ZSWIM6 RFXAP C2orf66 GSTM2 TEC SELPLG PIF1 FIRRM HAUS7 NREP CCDC138 SULT1A1 PLA2G4A NUDT11 CCNB1 RIPOR2 QRICH2 NPM1 IQGAP3 KIF15 PLEKHM1 RBP5 MARCHF1 CBX2 CDT1 IL1A CCDC61 FRMD3 TK1 SSC4D DNA2 MCM7 POLE PITPNM3 HLA-DMA ATP6V0A1 NUDT10 MCM2 KIFC1 SOCS1 PIP5KL1 TOB1 CENPH RAG1 ITPKC CD68 PCDHGA10 IFIT2 DEDD2 RHOC HES1 DUSP2 GMNN IL17RE TRIP13 EID3 RFC5 GLYCTK FANCA RAD54L PASK TEDC2 TENM3 TEDC1 HNRNPA1L3 TRNP1 B3GALT4 PODXL2 ENKUR NUP35 RECQL4 SKA3 CEL ICAM5 H2BC5 BCKDHA INCENP TROAP TNFRSF8 NKAPL RHBDL1 CYSRT1 CCDC18 CTDSP1 ADPRHL1 VSTM2L SRGN TPX2 CMKLR1 USP1 CENPU SQSTM1 ORC1 PMM1 MCM10 TNFRSF25 SAPCD2 RPL22L1 NSG1 TWNK IMPA2 CRACDL NCAPG2 SEH1L H2AC13 DEPTOR CXCR4 GINS2 CD302 DTYMK NT5M IFITM1 KIF11 LST1 IGIP ZBED3 ITPKA HKDC1 APLNR HCN2 HSPA1B AIFM2 ABCC6 EPB41L1 ALAS1 RNASEH2A RMI2 CFAP418 H2BC4 BLM NUDT8 NPIPB2 CDCA2 EPHX1 CTH FAM131C SUV39H1 FANCB NPR1 TMT1A ITPRIPL1 GGT1 SRSF1 MYO5B MCM6 HOXB5 HNRNPH3 SIRT7 ANKRD33 GSTM4 SMC2 AZIN2 CTSK CARD14 CDCA5 RUMY2 GPRC5A MYC MLLT11 PALLD CIT MIS18A ESCO2 TTF2 EEF1A2 CEP128 PTGFR DRP2 SRSF2 TLCD1 IFI44 NCAPH TDRD7 PINLYP SLC7A7 GTSE1 SDHAF3 CISH SULT1B1 COL7A1 S1PR3 TMPO CLDN4 SVIL CLDN1 MTHFD1 FICD LY96 ABHD4 HJURP C4orf46 CDCA8 ALPK3 EDNRB PRUNE2 SERPINE2 PRNP XRCC3 KIF24 CUZD1 FAHD2A GLB1L2

Column: 18_2022_4355_MOESM3_ESM.xlsx-NSC59984_CCM3neg_mono-culture-Unnamed_10
Caption: Supplementary file3 (XLSX 764 KB)
Genes (961): LY96 CDC20 GLYCTK ADISSP SIGLEC16 KIF14 APOL4 CCDC14 SDHAF3 ROBO3 TMEM140 MCM10 IFNE CPEB4 TRAIP CENPA LAMB3 HADH IFITM10 EPHX4 NOXA1 CENPK TUBA1B RCOR2 PRSS3 ASF1B LBH MELK TP53I11 HLA-G ANKRD44 ZWILCH RNASEH2A WDR76 ARMC12 P4HA2 POLQ HERC5 MCM8 GPSM2 GGT5 ACTA2 USP1 XRCC2 EID3 CDKN3 KALRN CPM ABHD5 CDKN2C HMGCS1 MPP2 ALPK3 COL7A1 ISG15 B3GALT4 TICRR GLRX FUCA1 PTGDS RAB6B GTSE1 BRCA2 DUSP2 CXCR4 C2orf66 KIF19 CEP19 GAS2L3 SH2D5 LMNB1 WDR62 CHAF1B ADAMTSL4 HSPA1B DDN NCAPH SIRT7 ZG16B ACKR1 ATAD2 NUDT8 ECM1 ABCC6 CAMKK1 TNFSF9 TPBG MCM2 OR1L8 TOP2A ASS1 SLC43A1 SLC37A4 FANCI BCL2 ABCA6 AKR1C2 CPAP DHRS13 SERPIND1 GTF2IRD2 H2BC12 NEK2 RAD18 CREM FBXO5 TNIK PLA2G4A CARD11 TPX2 CIB2 EDNRB PLB1 TMEM240 HNRNPH3 MMP10 C11orf96 CREB3L1 IFIT3 AFG1L CDCA5 CCNA2 PLAAT4 ST3GAL5 MARS2 CD82 SOX15 DDIAS SELPLG GUF1 SLC12A8 ATF3 ANKLE1 SOCS2 CDC45 RPL39L AURKB ASPNAT ORC6 GEM THEM6 CRACDL CHSY3 MCM6 ASB16 DTX4 PRSS23 TRIM73 PALLD TAF4B HOXB6 COL17A1 DNM1 CFAP418 BCL2L1 MAP1A CHTF18 FHDC1 UBE2S E2F2 ZNF594 NR2C2AP AKAP7 LYNX1 HSD17B8 ZSCAN31 TNFRSF25 PARD6B NUDT11 E2F1 NCAPD3 AKR1C3 PHF19 NECTIN4 PRUNE2 MYLK ZCWPW1 CENPE IFIT1 CFAP54 ZSCAN18 PHEX ZNF814 BRIP1 LIF CEP83 NCF2 SLC7A5 AIFM2 ITPKA CXCL8 HS3ST1 GLB1L2 KIF20A RIPOR2 ZNF610 SFRP1 SULT1A1 MRE11 QRICH2 NUSAP1 PCDH12 CTDSP1 POLD1 ITGA10 LRFN1 HLA-DPA1 AURKA SIRT4 CKS1B PSORS1C1 TMT1A BDH1 SEMA4F HTR1B CORIN SLC17A5 AASS UBE2T NCAPG2 POPDC3 MCAM MYOZ2 GPC1 NDC1 CREB5 GINS1 NUDT15 CCNF HOMER1 KIF2C PTGFR PSRC1 ANLN GINS4 SACK1D KIFC1 CDK1 NASP RPA3 PTTG1 KIF23 FBP1 FANCD2 PODXL2 MYBL2 CMKLR1 SOCS1 RFC3 PLA1A HLA-B H3C4 PRR11 SSC4D APBA1 HMGB2 BCKDHA GPRC5A SYT7 MERTK NDC80 OSGEPL1 MCM7 ANKRD55 INKA2 MYOM1 TNFAIP3 ANGPTL4 LIN7B CCDC70 ZNF26 RFC4 TGFB2 ZNF587B KLK6 SUV39H2 TEC SLC5A10 PSMC3IP FOXM1 DTL C9 HSD11B1 ORC1 SERTAD4 DEPDC1 VWA5A PTPRH KIF4A CHST1 NPR1 CDC25C PFAS ESPL1 CENPM TTYH1 H2AC6 PLD6 AJM1 PIP5KL1 RIT1 ISG20 ZGRF1 CCNB2 SERINC2 STMN1 H2BC15 EPOR ATP6V0A4 FANCA ZNF485 PER2 IRF6 GPX3 NPM3 SRSF2 PTGIR MASTL DSCC1 TBXAS1 NTM ATP6V0A1 C1RL ABCC3 MMP1 PINLYP DDIT4L CDC6 PRSS57 RMI2 SULT1A2 NEIL3 PBK F3 ITPKC SH3PXD2A FER1L6 CARD14 GCNT1 PDE1C CYP26B1 GEN1 BCL6 ITGAM POLE2 TRIB2 LRRC37A3 ZWINT NSG1 FANCG CDCA3 GSTM2 SLC29A2 CCDC78 ZCCHC18 PAICS NPIPB2 ASNS HOXB5 SPTBN5 MFSD2A GSTM4 SAXO4 FOXRED1 PARPBP CBX2 HAUS8 SLC3A2 PLAT PKMYT1 CIP2A SVIL KIF24 FANCE RRM2 PGD IMPA2 RASD1 DBF4 PCSK1 SASS6 SEL1L3 NARS2 ARHGAP11A BGN ZBED3 KIF15 HTATIP2 TACC3 CENPP DTYMK SYNE2 CLDN4 TWNK ATAD5 RFXAP FAM24B PLK4 C21orf58 DDX39A AOC2 TMEM200B H2AZ1 ALG10 SRSF3 OASL GSTM3 HFE MNS1 TNFSF10 NQO1 ZNF714 FAM124A PRR15 AMPD3 HPSE DBF4B BIRC5 EXO1 ZNF695 MGP ADPRHL1 BORA POLA1 NID2 ZFHX2 ADAM32 MZT1 HSPA1L SLC35G2 KYNU RAD54B CFI RHOC CEND1 MARCHF1 ST8SIA4 SPATA31E1 MYEOV HROB MBOAT1 ENKUR RAD54L GSTO2 MAP6 FCHSD1 DNAI4 POLE PDGFRL ARHGEF10L CCDC171 TRNP1 FADS2 MPZ SNORC RUMY4 VCAM1 HAGHL H2BC21 MYO5B ALDH3A1 PRIM1 RSPH1 MLLT11 PPP1R3F RBKS HMOX1 RUMY2 G6PD AKR1C1 LPXN HMGB3 ALDH3A2 TNNT1 NEURL1B PTP4A3 OSBP2 GDF15 TIPE2 MTFR2 SLC12A5 LIPG HPX KNTC1 DSN1 IRS1 NNAT CDKN1A ANGPT2 RAD51 PLA2G5 MST1R CNTF PODNL1 PLEKHM1 FADS3 SQSTM1 NUDT10 STC1 GALNT15 CCDC150 GSTT2 OVGP1 HLA-DPB1 CIT IFI44 GCNT2 ALAS1 TIMELESS CDKN2B E2F5 WDR4 TIPIN HELLS CDCA8 GINS2 SLC16A4 CD300C TNFRSF8 DPP4 HDAC9 C1QTNF6 AUNIP MAP3K8 NIBAN3 TYMS DHFR DENND6B TCF19 SLC46A3 REEP2 PRKCB HTRA3 CLN6 SERPINE2 POLR1G KNL1 PANX2 CENPL SYNC VEGFD MYPN MCM3 ADAM19 RACGAP1 ANKRD33 MMP24 SLC7A2 CYSRT1 ZNF469 MYO1F PIK3CD ZRANB3 WBP2NL GCNA SGO1 NT5M HNRNPA1L3 NUF2 SHISA3 ASPM AOX1 WFS1 LURAP1L CXCL1 TMEM40 MLPH BRCA1 CD302 IL17RE GARIN1A LOX MXRA8 EPN3 SLC6A4 CCDC61 HAUS7 MKI67 MIS18BP1 PSCA TUBB4B CES1 RAG1 FBXO4 SAT1 SLC7A11 RHOD CDCA2 HOXD3 FIRRM TNFSF15 MEX3A ITPRIPL1 ESCO2 HTR1D CTSK RHBDF1 TNFSF18 DEPTOR FAM131C FOXA1 DUSP10 CENPF HSPA1A EXOSC5 CENPI LRRCC1 DCLRE1B NYAP1 OPLAH DCBLD2 PHOSPHO1 TRIM16 FICD E2F8 S1PR3 SLC16A7 APLN IFI27L2 CEP128 AGAP2 MEOX2 DNA2 DUT HCN2 FOSB IQGAP3 ELK3 MAPRE3 MAP2K6 AKAP3 FRMD3 SGO2 HES7 TLCD1 SPACDR CELSR3 NAV3 TFEC ABCA1 FANCB PTMA NUP35 RAMP2 TMEM229B TK1 MAP2 HLA-F GJC2 OAS3 SYT5 LST1 EZH2 MYBL1 ARHGAP11B SMC1A BHLHE41 CFAP70 TROAP SLC25A10 LPAR2 MCM5 DERL3 GPAT3 PLAG1 CENPW FAM161A VWA7 COL11A2 TRIM46 NR1I3 PPP1R3C ACAT2 DYNC2I2 POC1A TXK FAM3D GCLM PMM1 QPCT MIS18A EIF4EBP3 MACROD1 JAK1 SEH1L SKA1 CDCA7 GABBR2 PCLAF GGT7 CCBE1 FAHD2A SPINT2 CEP55 RGS5 NEK10 BUB1 NPM1 NRIP3 IGFBP5 SLCO4A1 CD68 ACY1 PIF1 ERCC6L EME1 ARHGEF40 SAPCD2 TOE1 SCAMP5 HNRNPA2B1 HMGN2 PTGR1 YJEFN3 IFITM1 TMEM97 CKAP2L SHMT1 POU2F2 RGS17 PITPNM3 JAG1 BARD1 CD163L1 CXCL16 PTPRS HMMR F2RL2 AMD1 SIGLEC11 SLC45A1 VSIR HLA-DMA UBE2C SLC5A6 TENT5C TEDC2 LSMEM1 H2BC5 ZNF425 ELAPOR1 SPDL1 TOB1 ADGRA2 HPDL CMSS1 PRNP POLD3 AZIN2 HSPB8 SCD SPAG5 NCAPD2 SLC2A12 MXD3 SYT11 TMPO SPC24 RBL1 CCNB1 SPC25 IFIT2 IL33R ZNF367 ADHFE1 DHODH FASN FNDC4 KIF20B GINS3 RIBC2 CHAF1A RAC2 HMGB1 RAD51AP1 B3GNT8 AK5 DIAPH3 RAB3B SDC1 DLGAP5 KIF11 TXNRD1 OTUB2 H2AC13 TTF2 PGF DRP2 RFC5 EPB41L1 BLM VSTM2L SMC2 DCAF4 CCL2 HES1 H1-2 CDC7 APLNR FAM111B CD274 GCKR CCDC18 ZNF519 NCAPG MEIOB CTH NRCAM FBXO27 OIP5 SULT1B1 ESX1 MTBP PLAU RHBDL1 PHGDH TWIST2 LFNG HKDC1 SLC48A1 DEPDC1B SKA3 ABHD4 RENBP CUZD1 H1-10 L1CAM ICAM5 ARHGEF39 PASK ADM SRGN IGIP XRCC3 DNAJB1 EPHX1 CLDN1 SMC4 IL1A TBX19 CLSPN CHRNA5 FUS PLAC8 RBP5 SUV39H1 HNRNPA1 H2BC11 SLC7A7 MMS22L MCM4 CCDC138 ZSWIM6 APOBEC3B IGF2 CACNA2D4 INSIG1 MATK HIRIP3 TDRD7 FTL MYC NKAPL RGS7 MAMDC4 GPER1 TRIP13 PCSK9 DEDD2 CHKB CCNE2 AKR1B10 KIF22 CEP72 STIL C4orf46 OAS2 CEL FBL LRRC71 MARCHF4 SLC27A5 CCDC81 FCN3 PIMREG PLK1 SRSF1 HELB PCDHGA10 CENPN APCDD1L SPIN4 RECQL4 CENPQ TEDC1 ANP32E HJURP NREP ATOSB OSGIN1 CDT1 LIN9 MAD2L1 ZNF547 MTHFD1 WDHD1 APLP1 INCENP VWF NRG2 PRC1 WNT9A PYCR1 IFI6 SDR42E1 KIF18A TMEM156 LRRTM2 H4C8 ST6GALNAC1 ARHGAP25 CENPH VIP ARHGAP24 ITGB3BP CENPV RPL22L1 PRR22 MMAB EEF1A2 GMNN TTK GYPC MPP4 CENPU RRAD G0S2 GGT1 LYPD5 SHCBP1 TFAP4 FIGNL1 GLIS3 CISH MND1 KIF18B TENM3 TNK1 SLC4A8 BUB1B FEN1 SUGCT VRK1 RRM1 SFXN2 GREB1 TMEM45B PRR29 PLEKHA4 PSAT1 FTH1
